Paper: PMC10882719
Gene lists read by software from the paper's tables and supplementary files (Rummagene). Names were converted to human gene symbols, whatever the organism studied; row order is not kept.

Column: Table_1.XLSX-Sheet1-Unnamed_0
Genes (155): ACKR3, ADCYAP1R1, ADORA3, ADRA1B, ADRA2A, ADRA2B, ADRA2C, ADRB1, ADRB2, AGTR1, APLNR, AVPR1B, AVPR2, BDKRB1, BDKRB2, BRS3, C3AR1, C5AR2, CALCR, CCKAR, CCKBR, CCR1, CCR10, CCR2, CCR3, CCR4, CCR5, CCR6, CCR7, CCR8, CCR9, CHRM1, CHRM2, CHRM3, CHRM4, CHRM5, CMKLR1, CMKLR2, CNR1, CNR2, CRHR1, CRHR2, CX3CR1, CXCR1, CXCR2, CXCR3, CXCR4, CXCR5, CXCR6, DRD1, DRD3, DRD4, DRD5, EDNRA, EDNRB, F2R, F2RL1, F2RL3, FFAR1, FFAR4, FPR1, FPR2, FSHR, GALR1, GALR2, GCGR, GHSR, GIPR, GLP1R, GLP2R, GPR119, GPR183, GPR35, GRPR, HCAR2, HCAR3, HCRTR1, HCRTR2, HRH1, HRH2, HRH3, HRH4, HTR1A, HTR1B, HTR1E, HTR1F, HTR2A, HTR2C, HTR5A, KISS1R, LHCGR, LPAR2, LPAR3, LPAR5, LTB4R, MC1R, MC3R, MC4R, MC5R, MCHR1, MCHR2, MLNR, MRGPRX1, MRGPRX2, MTNR1A, NMBR, NMUR1, NPBWR1, NPBWR2, NPFFR1, NPY1R, NPY2R, NTSR1, OPRD1, OPRK1, OPRL1, OPRM1, OXER1, OXTR, P2RY1, P2RY11, P2RY12, P2RY2, P2RY4, P2RY6, PRLHR, PROKR1, PROKR2, PTAFR, PTGDR2, PTGER2, PTGER3, PTGER4, PTGFR, PTGIR, PTH1R, PTH2R, QRFPR, RXFP3, S1PR2, S1PR3, S1PR4, SCTR, SSTR1, SSTR2, SSTR3, SSTR5, TACR1, TACR2, TACR3, TBXA2R, TRHR, UTS2R, VIPR1, VIPR2
